Gene lists read by software from the paper's tables and supplementary files (Rummagene). Names were converted to human gene symbols, whatever the organism studied; row order is not kept.

Genes (5): HSPA5 MCL1 DDIT3 ATF4 PMAIP1
Column: cancers-13-04123.nxml--Gene
Caption: were calculated relative to 18S as endogenous control. The primer sequences are presented in **Table 1**  Outline of the sequences of the primersATF4DDIT3HSPA5PMAIP1Mcl-118S

Paper: PMC8393699
